Gene lists read by software from the paper's tables and supplementary files (Rummagene). Names were converted to human gene symbols, whatever the organism studied; row order is not kept.

Genes (113): AGL, APOA4, ASB4, ASCL1, ATG101, AUH, C9, CA14, CABIN1, CAMTA2, CASP3, CCDC172, CEACAM1, CECR2, CFAP70, CHPT1, CHRD, CPEB2, CRP, CSNK1D, CYB5R3, DNAJB11, DPP4, DRAXIN, DSG1, DYNLT2, DYTN, EDEM1, EHBP1, ERO1B, ETNPPL, FAM13B, FAM184A, FAM186A, FAT3, FBXL2, FST, GSTM4, HEXIM2, IGF2R, IGFBP1, IL1A, IL1RAP, INTS14, KIDINS220, KMT2B, KPNA6, KTN1, LARP4, LIMCH1, LIPE, LIPK, LTBP3, LUC7L2, MAP3K9, MCF2L, MIB2, MIS18BP1, MOCS2, MON2, NDRG3, NFIB, NIFK, NMD3, NYNRIN, OCIAD2, OSBPL8, OSTC, PANK3, PCOLCE2, PCSK6, PDE1C, PFN4, PKLR, POC1B, PODXL, PPIG, PPM1A, PTPRH, RAD9B, RELB, REV3L, RLBP1, RNASE13, RTN3, RUFY2, S100A12, S100A8, SAA1, SCYL1, SEPTIN6, SERPINB6, SHISA7, SLC26A3, SLC29A1, SLC45A2, SLC6A20, SNED1, ST6GALNAC2, SYCP1, TEKT1, TET1, TMEM225B, TNFAIP6, TPM3, TRIM6, UGT2A3, USP25, USP30, USP33, ZNF385A, ZNF618, ZNF687
Column: 13071_2023_5738_MOESM7_ESM.xls-Sheet1-Unnamed_6
Caption: At 12 hpi, 63 DElncRNAs were located in the vicinity of 4**7**  Additional file 7: Table S5. The co-localization of the mRNAs of the differentially expressed lncRNAs at three stages post Toxocara canis infection

Genes (551): ABCC1, ABCC4, ABCF1, ABHD12B, ACADS, ACTG2, ACTR3B, ACVR1C, ADAMDEC1, ADCY10, ADGRL1, ADGRL3, AFAP1L2, AGL, AGR2, ALKBH6, ALOX15, ALX4, ANK2, ANKRD11, ANKRD2, ANKZF1, ANO2, APOA4, AQP8, ARHGEF11, ARMC8, ARNT, ASB4, ASCL1, ASPG, ASPHD1, ATF7IP2, ATG101, ATP1A1, ATP2C2, ATP7B, AUH, B4GALT2, BANK1, BAZ1B, BCLAF3, BEGAIN, BLTP1, BMAL1, BNC1, BRD1, BRD10, BRIP1, BSDC1, C9, CA10, CA14, CABIN1, CACNA1F, CACNA1H, CAMP, CAMSAP3, CAMTA2, CARD6, CARMIL2, CASP12, CASP3, CCDC14, CCDC141, CCDC148, CCDC158, CCDC172, CCDC30, CCDC33, CCDC92, CCM2, CCR8, CCR9, CD101, CD34, CDH12, CEACAM1, CECR2, CEP152, CEP290, CEP89, CFAP221, CFAP70, CHD8, CHPT1, CHRD, CHRNA5, CHST10, CLCA1, CLCN3, CLTA, CLU, CMTM2, CNTLN, COG5, COL15A1, COL4A3, COL5A1, COL6A3, COL6A5, COL9A3, COLEC12, COQ8A, CPEB2, CPNE4, CPNE5, CPSF6, CREB1, CREB3L3, CREBZF, CRHBP, CRP, CSNK1D, CSPG5, CSRNP3, CTSG, CTTNBP2, CTU2, CXADR, CXCL12, CYB5R3, CYP26A1, DACH1, DCLK1, DCTN4, DCXR, DDHD1, DDIT4, DDN, DDX59, DENND10, DEPTOR, DGCR2, DHX34, DIAPH3, DIXDC1, DLG5, DMTN, DNAH14, DNAJB11, DNM1L, DOCK1, DOCK3, DOCK7, DOK7, DPP4, DRAXIN, DSG1, DVL3, DYNLT2, DYTN, EDEM1, EHBP1, ELANE, EMC3, ENAH, EOMES, EPB41, EPCAM, EPHA3, EPHA8, EPHB3, ERGIC3, ERICH3, ERICH6, ERO1B, ESPN, ESYT2, ETNPPL, EXPH5, EXT1, FAM131C, FAM13B, FAM184A, FAM186A, FAM193B, FANCC, FANCM, FAT3, FBF1, FBLN7, FBXL2, FBXO36, FBXW8, FERMT2, FGF18, FLT3, FLT4, FMNL3, FNBP1L, FST, FUT7, GAB2, GAB3, GADD45G, GALC, GANC, GDF3, GFI1, GFPT1, GFRA1, GIGYF2, GLCCI1, GLDN, GLIS1, GMNC, GNAS, GP2, GPM6B, GRIP1, GRM3, GSAP, GSTM4, GTF2A1L, HACD1, HAP1, HAS2, HAVCR1, HDAC5, HDLBP, HEPH, HEXIM2, HIGD1B, HIP1, HPRT1, HSPH1, IFIT1, IFT80, IGF2R, IGFBP1, IL1A, IL1RAP, IL1RN, IL7, IMPG2, INCENP, INPP5J, INTS14, INVS, IRX3, ITGAL, ITIH3, ITPR1, ITPRID1, JPT1, KATNAL2, KCNC2, KCNH2, KCNMA1, KDM5C, KEL, KIAA0513, KIAA1755, KIDINS220, KIF21A, KIF23, KL, KLHL29, KMT2A, KMT2B, KMT5B, KPNA6, KRIT1, KRT24, KTN1, LAMA2, LANCL3, LARP4, LCN15, LDB3, LEO1, LEP, LIF, LIMCH1, LIN7B, LIPE, LIPH, LIPK, LPO, LRCH1, LRCH4, LRP4, LRRC1, LRRC49, LSAMP, LTBP3, LTBP4, LUC7L2, LUZP2, MAML2, MAP1S, MAP3K9, MAP4K5, MATK, MATN2, MAVS, MCF2L, MCL1, MCU, MDC1, MEX3C, MFN1, MFSD6, MIB2, MICALL1, MICALL2, MIIP, MIS18BP1, MLH3, MOCS2, MON2, MPDZ, MPLKIP, MPO, MROH8, MSMO1, MST1R, MTAP, MTCL1, MTERF1, MTMR1, MTSS2, MYCL, MYCT1, MYEF2, MYO19, MYO5A, MYO5C, NCAPD3, NDEL1, NDRG3, NEIL3, NFIB, NIFK, NMD3, NOS3, NPAS4, NPLOC4, NR1I2, NSD2, NTN1, NTRK3, NXN, NYNRIN, OAZ1, OCIAD2, OCLN, ODF2, OLIG1, OSBPL8, OSTC, OSTF1, OTOG, PACS1, PACSIN3, PADI4, PANK3, PAPLN, PAPOLG, PAXX, PCOLCE2, PCSK5, PCSK6, PDE1C, PDE5A, PELI3, PFKM, PFN4, PGM3, PHKA1, PHKB, PI3, PITX3, PIWIL2, PKLR, PLCD1, PLIN2, PNPLA2, POC1B, PODXL, PPIG, PPIP5K1, PPL, PPM1A, PPP1R8, PPP2CA, PREX1, PTPRH, PUS1, RAB6A, RAD9B, RAF1, RAI14, RANBP3L, RARA, RASAL1, RASGRP1, RBM15, RELB, RELN, REV3L, RFFL, RFWD3, RGS7, RIMS2, RING1, RIOX1, RIPOR1, RLBP1, RNASE13, RNF217, RNF4, RPGR, RPGRIP1L, RPL23A, RPS24, RSAD2, RSPH14, RTN3, RUFY2, S100A12, S100A8, SAA1, SALL1, SAMD10, SCP2D1, SCPEP1, SCUBE2, SCYL1, SEMA3E, SEPTIN6, SERPINB6, SETDB1, SFRP1, SH3D19, SH3TC2, SHISA7, SIN3B, SKI, SLC17A8, SLC20A2, SLC25A14, SLC25A25, SLC26A3, SLC29A1, SLC2A9, SLC35A2, SLC44A2, SLC45A2, SLC47A2, SLC6A20, SLC7A6, SLC8B1, SLPI, SNED1, SOX8, SPARCL1, SPESP1, SPINK7, SPO11, SPTBN1, SRRM3, SSBP4, SSH2, ST6GAL2, ST6GALNAC2, STARD9, STEAP4, STK36, STX18, STXBP1, SULF1, SV2A, SYCP1, TAGLN3, TANC2, TAT, TBC1D1, TBC1D30, TBC1D4, TBC1D5, TBC1D8, TBCCD1, TCERG1, TDP2, TEF, TEKT1, TELO2, TENT4B, TET1, TEX14, TGFB2, THSD7A, TJAP1, TJP1, TJP2, TMCC3, TMEM201, TMEM225B, TMEM236, TNFAIP6, TNFSF15, TNIP2, TNRC6A, TNRC6C, TNS4, TPM3, TPPP, TRIM6, TRMT5, TRPC4AP, TRPC6, TRPM1, TSC22D2, TTC17, TUBD1, TUBG1, TULP4, TYRO3, TYSND1, UBE2V1, UGT2A3, UNC93A, USP25, USP28, USP30, USP33, VARS1, VPS13B, VPS72, VWCE, WAPL, WDR27, WDR35, WTAP, WWC2, XIRP1, XPO4, XYLT1, ZBTB34, ZBTB49, ZFPM2, ZNF362, ZNF367, ZNF385A, ZNF488, ZNF618, ZNF687, ZNF821, ZNF839
Column: 13071_2023_5738_MOESM1_ESM.xls-Sheet_1-Unnamed_2
Caption: the control groups, a total of 876 DElncRNAs and 288 DEmRNAs were identified at **1**  Additional file 1: Table S1. The differentially expressed mRNAs and lncRNAs in the liver of puppies at three stages post Toxocara canis infection

Paper: PMC10057693
